Paper: PMC11354578
Gene lists read by software from the paper's tables and supplementary files (Rummagene). Names were converted to human gene symbols, whatever the organism studied; row order is not kept.

Column: ijms-25-08678.nxml-Table_2-Gene_id
Genes (12): BIRC3, CYP2E1, H2BC17, H3C1, HLA-DPB1, IL9R, LIG4, LOC128125816, MAFA, PLA2G4C, RAD9B, SGO2

Column: ijms-25-08678.nxml-Table_2-Gene_Name
Genes (12): BIRC3, CYP2E1, DIABLO, H2BC17, H3C1, HLA-DPB1, IL9R, LIG4, MAFA, PLA2G4C, RAD9B, SGO2

Column: ijms-25-08678.nxml-Table_3-Protein_Name
Genes (18): H2AC18, H2AC4, H2AX, H2AZ1, H3C1, H4C1, RPL10A, RPL14, RPL17, RPL24, RPL29, RPL35, RPS11, RPS15A, RPS16, RPS2, RPS26, RPS28
